Paper: PMC5531060
Gene lists read by software from the paper's tables and supplementary files (Rummagene). Names were converted to human gene symbols, whatever the organism studied; row order is not kept.

Column: v1.xml-Table_1-Protein
Genes (29): MYBBP1A, NOP53, NPM1, NUCLEOLIN, PAK1IP1, RPL11, RPL22, RPL23, RPL24, RPL26, RPL29, RPL30, RPL37, RPL5, RPL6, RPL7A, RPS14, RPS15, RPS20, RPS23, RPS25, RPS26, RPS27, RPS27L, RPS3, RPS6, RPS7, RPS9, SRSF1

Column: v1.xml-Table_2-Protein
Genes (11): RPL11, RPL22, RPL24, RPL29, RPL38, RPS14, RPS19, RPS20, RPS27L, RPS6, RPS7
